Gene lists read by software from the paper's tables and supplementary files (Rummagene). Names were converted to human gene symbols, whatever the organism studied; row order is not kept.

Genes (12): ANXA6, ATP8B2, CLDN6, EFEMP1, KLRK1, NRP2, PALLD, PDGFRA, RAB3IL1, SCARF2, TIPE3, UCHL1
Column: mmc1.pdf-0-Unnamed_0

Genes (8): ACTN1, ADAMTS15, CXCL12, FKBP5, GAS6, GSN, RGS2, SERPINE2
Column: mmc1.pdf-1-Unnamed_0

Paper: PMC10877962
